Gene lists read by software from the paper's tables and supplementary files (Rummagene). Names were converted to human gene symbols, whatever the organism studied; row order is not kept.

Genes (12): CD74, JUN, FOS, METTL16, SOX9, SOX4, TLR3, HPRT1, GAPDH, ATG7, BCAT1, ATG5
Column: 41467_2025_64898_MOESM1_ESM.pdf-66-VEGF

Genes (14): GAPDH, YTHDF3, METTL16, MAP1LC3B, PARP1, TLR3, ATG5, YTHDF1, ATG7, YTHDC2, YTHDF2, CNOT1, YTHDC1, RAB5A
Column: 41467_2025_64898_MOESM1_ESM.pdf-69-Reagents_or_Resource

Paper: PMC12612255
